Paper: PMC7166137
Source: Rummagene, which extracts columns of genes from supplementary tables. Genes are given as human symbols even where the study used another organism, and not in the table's order.

Column: v1.xml-Table_1-Drug
Genes (14): ALDH2 APBB2 AUTS2 BDNF CHRNA4 CNIH3 DBH DNMT3B EGLN2 GCKR KCNC1 KLB PDE1C SGO1
